Gene lists read by software from the paper's tables and supplementary files (Rummagene). Names were converted to human gene symbols, whatever the organism studied; row order is not kept.

Genes (23): CLDN1, CLDN10, CLDN3, CLDN4, FASN, HSPA1A, IL12A, IL12B, IL1B, IL2, IL4, IL6, MUC2, OCLN, SCAP, SCD, SLC15A1, SLC1A1, SLC2A1, SLC2A2, SLC2A5, TJP1, TJP3
Column: mmc1.docx-1-Gene

Paper: PMC10166709
